Paper: PMC4410698
Gene lists read by software from the paper's tables and supplementary files (Rummagene). Names were converted to human gene symbols, whatever the organism studied; row order is not kept.

Column: v1.xml-Table_1-Cytokines_upregulated_in_GWI_subjects
Genes (9): CCL11 CCL5 CXCL8 IL13 IL17A IL17F IL4 IL5 IL7

Column: v1.xml-Table_3-Th1_Cytokines_ME; v1.xml-Table_3-Unnamed_5; v1.xml-Table_3-Unnamed_10
Genes (7): IL13 IL17A IL17F IL2 IL4 IL5 IL6
